Source: Rummagene, which extracts columns of genes from supplementary tables. Genes are given as human symbols even where the study used another organism, and not in the table's order.

Genes (9): MMP7 LEPR ANXA2 AGTR1 APLNR NAMPT IL1RN MYC GDF15
Column: EC-21-0353.nxml--Hub_genes
Caption: GDF15, AGTR1, NAMPT, LEPR, and IGFBP-2 were significantly negatively associated with hepatic steatosis percentage (**Table 2**)  The correlation of hub genes expression with steatosis percentagerMYCANXA2GDF15AGTR1NAMPTLEPRIGFBP-2IL1RNMMP7APLNR

Paper: PMC8562889
